Paper: PMC5356553
Gene lists read by software from the paper's tables and supplementary files (Rummagene). Names were converted to human gene symbols, whatever the organism studied; row order is not kept.

Column: oncotarget-07-68270-s003.xlsx-STAD_stage2-Association_rules_in_STAD_stage_II
Caption: TBP, NEFH, SYNE1 were often mutated together with APC and TP53, respectively (Figure 3C, **Supplementary Table S2**)
Genes (5): BRCA2, XYLT2, TENM3, PSME4, PGM5

Column: oncotarget-07-68270-s003.xlsx-LIHC_stage2-Unnamed_1
Caption: TBP, NEFH, SYNE1 were often mutated together with APC and TP53, respectively (Figure 3C, **Supplementary Table S2**)
Genes (19): ZNF608, HCN1, COL12A1, ANKRD36, BIRC6, UTP20, FRAS1, FLG, DNAH10, ADGRV1, WNK2, PKHD1, OBSCN, FAT4, COL6A6, USH2A, EYS, DNAH8, WDR87

Column: oncotarget-07-68270-s003.xlsx-LUAD_stage1-Unnamed_1
Caption: TBP, NEFH, SYNE1 were often mutated together with APC and TP53, respectively (Figure 3C, **Supplementary Table S2**)
Genes (3): NPAP1, TENM2, KMT2C

Column: oncotarget-07-68270-s003.xlsx-LUAD_stage2-Unnamed_1
Caption: TBP, NEFH, SYNE1 were often mutated together with APC and TP53, respectively (Figure 3C, **Supplementary Table S2**)
Genes (7): DCDC1, SPATA31D1, NPAP1, CCDC178, KMT2C, CPED1, TENM1

Column: oncotarget-07-68270-s003.xlsx-LUAD_stage3-Association_rules_in_LUAD_stage_III; oncotarget-07-68270-s003.xlsx-LUAD_stage3-Unnamed_1
Caption: TBP, NEFH, SYNE1 were often mutated together with APC and TP53, respectively (Figure 3C, **Supplementary Table S2**)
Genes (3): NPAP1, KMT2C, CPED1

Column: oncotarget-07-68270-s003.xlsx-SKCM_stage2-Unnamed_1
Caption: TBP, NEFH, SYNE1 were often mutated together with APC and TP53, respectively (Figure 3C, **Supplementary Table S2**)
Genes (14): FAT4, SPHKAP, MUC17, MROH2B, DNAH8, FAM135B, DSCAM, MYH2, SPTA1, CSMD2, TENM1, ADGRV1, TENM3, NPAP1

Column: oncotarget-07-68270-s003.xlsx-SKCM_stage3-Unnamed_1
Caption: TBP, NEFH, SYNE1 were often mutated together with APC and TP53, respectively (Figure 3C, **Supplementary Table S2**)
Genes (5): TENM4, TENM1, NPAP1, TENM3, MROH2B

Column: oncotarget-07-68270-s002.xlsx-BRCA-Unnamed_12
Caption: (100%, 85.7%, 84.3%, 90%) in OV, and BRAF (57.3%, 40.8%, 71.6%, 75%) in THCA; **Supplementary Table S1**
Genes (11): PTEN, DPP4, ABCA13, KLHL41, HAUS8, GATA3, NBPF9, NRXN2, TP53, PIK3CA, PER3

Column: oncotarget-07-68270-s002.xlsx-CRC-FMGS_identified_in_CRC
Caption: (100%, 85.7%, 84.3%, 90%) in OV, and BRAF (57.3%, 40.8%, 71.6%, 75%) in THCA; **Supplementary Table S1**
Genes (57): TP53, PIK3CA, SCN5A, PPM1E, SRRM2, DST, KRAS, RYR1, LAMA1, PLEC, TMPRSS13, ATM, TNS1, DNAH2, APC, KRTAP4-5, ITPR3, GLI3, DCC, IRF5, FAT4, PHIP, FAT3, ATXN1, NBEA, LRRK2, ANK3, LRP2, MYH9, PTPRS, WDFY3, DLC1, KCNN3, HECW1, RTN4, CSMD2, MUC5B, EIF3A, DCHS2, FBXW7, SMAD4, SYNE1, CREBBP, CWF19L2, DMD, CUBN, COL27A1, NEFH, SCN1A, OBSCN, TMEM94, ASPM, SPTB, ZFHX4, RNF43, FAT2, USH2A

Column: oncotarget-07-68270-s002.xlsx-CRC-Unnamed_4
Caption: (100%, 85.7%, 84.3%, 90%) in OV, and BRAF (57.3%, 40.8%, 71.6%, 75%) in THCA; **Supplementary Table S1**
Genes (211): LRRK2, UBR5, DNAH14, MACF1, SCN11A, KRTAP4-5, RELN, CDH9, UBE4B, BIRC6, ABCA12, A2ML1, SACS, CACNA1B, KRTAP4-3, AHNAK, GRIN2A, CUBN, DMD, FRY, ATP10A, CMYA5, VWF, UNC13C, SYNE2, ROS1, ZNF469, LRTM3, TNC, POLQ, COL6A3, DOCK2, PTPRK, DNAH17, CTNNB1, ARHGAP5, TRPA1, COL7A1, IQGAP2, AKAP9, KRT1, NALCN, DNAH8, ADGRB3, HELZ2, CSMD2, ZNF814, COL6A5, MDN1, PDE4DIP, DMXL2, CACNA1A, ANK3, SRCAP, ATP8B1, RNF43, PEG3, SMAD4, IRF5, COL11A1, DNAH1, COL18A1, NEB, WDR17, DNAH6, ABCA13, DNAH10, ZFHX3, KCNN3, HMCN1, LAMA1, TMPRSS13, FLG, PKHD1, ASPM, ALPK2, FN1, GLI3, CACNA1S, LRP1, AHNAK2, BSN, CFAP46, NAV3, BLTP1, OBSCN, MUC5B, MKI67, HYDIN, NBEA, DSPP, LAMA5, ROBO2, AMER1, DCHS1, RNF213, ZNF536, ASH1L, DNAH2, VPS13B, EVC2, ASXL1, SOX9, CEP192, PCDHA7, ABCA7, FBXW7, REV3L, ZFHX4, BRAF, PTPRT, XIRP2, CCDC88A, FBN2, CNOT1, ERICH6B, SYNE1, ATM, AR, NEFH, FBN1, FAT2, WDFY4, NRG1, DNAH3, FAT4, LRP2, LAMA2, CACNA2D1, PCDH15, TBP, NCAPD3, ARFGEF1, PCDH10, SPTA1, MEGF8, ACVR2A, CACNA1H, PKHD1L1, TP53, RTL1, CDK5RAP2, ATXN1, TRPS1, HERC2, SLC6A5, SCN2A, SPEG, DNAH9, CDH2, IGF2R, TENM1, KRAS, TECTA, RP1L1, SALL3, BRCA2, DNHD1, PKD1L1, FAT1, SIPA1L1, KMT2C, FRAS1, PIK3CA, MYO3A, COL6A6, COL12A1, CACNA1E, ADAMTS18, TCHH, NRXN2, ACACB, MTUS2, COL5A1, USH2A, ADGRV1, WDR87, PCDH17, RYR1, DSCAM, VCAN, NCOR1, ATRX, ARID1A, PXDNL, LYST, APC, ANK2, NCOR2, SVIL, KMT2A, APOB, DCHS2, FREM2, POLE, UBR4, EYS, GRIK2, MYCBP2, FBN3, CROCC, BMPR2, DST, FAT3, MYO16, GOLGB1, TPO, SDK1, PAPPA, TNXB, PHF2

Column: oncotarget-07-68270-s002.xlsx-HNSC-FMGS_identified_in_HNSC
Caption: (100%, 85.7%, 84.3%, 90%) in OV, and BRAF (57.3%, 40.8%, 71.6%, 75%) in THCA; **Supplementary Table S1**
Genes (21): DMBT1, VPS13C, TP53, TMEM132D, KMT2B, POU4F2, MAML3, XIRP2, FLG, NBPF10, NFE2L2, LRP1, OR2T2, MUC6, MDC1, AHNAK, BRINP3, ZNF845, FSTL5, PIK3CA, RANGAP1

Column: oncotarget-07-68270-s002.xlsx-HNSC-Unnamed_4
Caption: (100%, 85.7%, 84.3%, 90%) in OV, and BRAF (57.3%, 40.8%, 71.6%, 75%) in THCA; **Supplementary Table S1**
Genes (31): FAT4, CASP8, MUC6, NSD1, MUC17, ADGRV1, TP53, NBPF1, SYNE1, FLG, PLEC, HERC2, CDKN2A, DST, MUC5B, EP300, DMD, HRAS, USH2A, HUWE1, FAT1, AHNAK2, ADGRB3, CDH10, KMT2D, FAT3, RELN, NEB, MACF1, NOTCH1, PIK3CA

Column: oncotarget-07-68270-s002.xlsx-HNSC-Unnamed_8
Caption: (100%, 85.7%, 84.3%, 90%) in OV, and BRAF (57.3%, 40.8%, 71.6%, 75%) in THCA; **Supplementary Table S1**
Genes (32): NOTCH1, LILRB1, FLG, NAV3, SYNE1, MUC17, AHNAK, CASP8, NBPF10, FAT1, XIRP2, DNAH9, PIK3CA, DNAH8, RELN, FMN2, ZNF536, FAM135B, CDKN2A, FAT3, MAGEC1, USH2A, NSD1, COL11A1, LRP2, ANK2, KMT2D, PKHD1L1, SI, TP53, KMT2C, MUC6

Column: oncotarget-07-68270-s002.xlsx-HNSC-Unnamed_12
Caption: (100%, 85.7%, 84.3%, 90%) in OV, and BRAF (57.3%, 40.8%, 71.6%, 75%) in THCA; **Supplementary Table S1**
Genes (28): XIRP2, MUC5B, MUC17, FAT1, CDKN2A, USH2A, NOTCH1, PCDH15, SI, KMT2D, DST, PAPPA2, MACF1, COL11A1, DNAH7, HUWE1, AHNAK2, PKHD1L1, PLEC, NSD1, PIK3CA, SYNE1, DNAH9, TP53, FLG, KMT2C, KMT2B, FAM135B

Column: oncotarget-07-68270-s002.xlsx-KIRC-Unnamed_4
Caption: (100%, 85.7%, 84.3%, 90%) in OV, and BRAF (57.3%, 40.8%, 71.6%, 75%) in THCA; **Supplementary Table S1**
Genes (10): PBRM1, OVGP1, COL1A2, SETD2, ABCC5, ARID1A, VHL, BAP1, TSHZ3, DDB1

Column: oncotarget-07-68270-s002.xlsx-LIHC-FMGS_identified_in_LIHC
Caption: (100%, 85.7%, 84.3%, 90%) in OV, and BRAF (57.3%, 40.8%, 71.6%, 75%) in THCA; **Supplementary Table S1**
Genes (100): VPS13D, ARID1A, TCHH, BIRC6, TRRAP, MT-CO3, BPTF, AR, DNAH9, CDC27, FAT2, MUC21, XIRP2, PTPRQ, DNAH6, NEFH, PKHD1L1, VPS13B, UTP20, SETX, BDP1, PRKDC, MDN1, DSPP, COL6A3, MYO9A, DNAH10, KMT2C, FRAS1, CUBN, TPO, UNC13C, PTPN13, RP1L1, SPTB, MUC17, FBN1, MUC2, UNC79, ADGRV1, C5, RNF213, CSMD2, DNAH1, LRP2, PKHD1, DCHS2, MT-ND5, VPS13C, MYO15A, USH2A, FANCD2, FRG1, FANCM, TP53, FBN2, FAM186A, OBSCN, FLG, SVEP1, DYNC1H1, CACNA1E, UBR4, LAMA1, PRUNE2, F5, SLIT2, MACF1, HERC2, FAT3, NBPF10, HMCN1, DNAH14, DNAH2, AHNAK, ABCA13, MUC6, SYNJ1, MT-ND4, ASPM, NEB, ALMS1, ZFHX4, PCNT, SYNE1, APOB, DST, NF1, DMD, BCLAF1, CDH23, LRP1, CTNNB1, DNAH3, ZNF814, SYNE2, KMT2B, HERC1, FAT4, ALB

Column: oncotarget-07-68270-s002.xlsx-LIHC-Unnamed_4
Caption: (100%, 85.7%, 84.3%, 90%) in OV, and BRAF (57.3%, 40.8%, 71.6%, 75%) in THCA; **Supplementary Table S1**
Genes (207): BSN, USP32, MUC6, FAT4, IRS4, ADGRV1, CSPG4, MUC2, LAMA2, SCN5A, ANKRD36, PTPN13, CHD9, WDR87, DNAH1, FLG, ABCA4, TTC3, CACNA1E, UNC80, DNAH10, RIMS1, AKAP13, FBN2, C16orf96, COL5A2, SYNE1, RAI14, DNAH6, LRP1, MUC17, ZNF846, TNXB, TSC2, ROBO2, NIN, OR1C1, CCDC88A, ADAMTS12, RP1, BLTP1, TSC1, ADAMTS18, ANKRD11, CACNA1C, KNTC1, RESF1, REV3L, DOCK11, LAMA1, GEMIN5, COL6A6, PLCE1, ZNF608, PTPRM, UBR2, SH3RF3, FAM227B, ARFGEF1, SVEP1, UBR1, ABCA13, FAT3, KMT2B, ATR, TCHH, CPA6, DNAH8, ERBB3, SIMC1, KIF26B, CREBBP, THSD7B, CTNNB1, BPTF, STAB2, CEP290, NUP153, GLI2, ADCY2, PKHD1L1, LRTM3, BIRC6, NBPF10, DOP1B, HERC1, ADGB, DCHS1, DNAH14, FREM2, ADAMTS7, SPEG, HCN1, MERTK, SEMA3D, TP53, CHD6, RYR1, ALMS1, CELSR3, MXRA5, GRIA3, PRICKLE2, KRT8, SPTA1, MYO10, PREX2, AKAP9, ACTN2, DNAH3, HTT, RGPD4, ADAM17, COL22A1, KALRN, HECTD4, FAT1, RB1, COPA, DNAH7, PCSK5, UTP20, HMCN1, CHL1, SETD2, FMN2, TNRC18, LAMA3, MUCL3, KMT2D, PHACTR3, FRAS1, RP1L1, HIP1, NEB, DENND4A, FBN3, DBN1, MDN1, DNHD1, FMN1, COL12A1, HIVEP1, ITPR1, DOCK10, DYNC2H1, MACF1, TNRC6A, MT-ND5, TUT7, MAP2, TLN2, BAZ2B, SDK1, ARID1A, DSPP, CEP350, ARHGEF12, DMD, AR, SEZ6L, HERC2, MT-CO1, WNK2, ADAMTS20, CYP39A1, ASPM, USH2A, MYO7A, ABCA1, FRG1, NOS1, PRKDC, SYNE2, PTPRC, ITGAD, EYS, FAT2, DLEC1, LTBP2, SI, MYO5B, CFAP54, PCDH7, ACIN1, F5, MGAM, VWDE, XIRP2, KMT2C, KRT1, LRRK2, PKHD1, APOB, DST, GCN1, OBSCN, COL7A1, NBPF1, ATP10D, LRP2, NEFH, SCN3A, OTOGL, DNAH9, SACS, COL9A1

Column: oncotarget-07-68270-s002.xlsx-LIHC-Unnamed_8
Caption: (100%, 85.7%, 84.3%, 90%) in OV, and BRAF (57.3%, 40.8%, 71.6%, 75%) in THCA; **Supplementary Table S1**
Genes (114): HYDIN, PXDNL, STAB2, CTNNB1, TENM2, KMT2B, MKI67, DNAH1, FAT3, HIVEP2, ARID1A, CFTR, BSN, PTPRQ, UNC80, UNC79, CMYA5, PDE4DIP, KRT8, SPEN, PABPC1, UBR4, KIF20B, NEB, PLEKHA5, RYR1, LYST, SYNE2, PCDH15, ADGRB3, DOCK10, MYO3B, LRP2, DSPP, ITPR3, ABCA13, FREM2, DNAH7, DCC, ZFYVE26, MT-ND4, BRINP2, NBPF10, DNAH12, NBEA, BIRC6, OBSCN, FRAS1, MUC17, AKAP4, ANK3, SPAG17, UTRN, DYNC2H1, HSPG2, CACNA1E, ABCA1, WDR87, HNF1A, VPS33A, PKHD1, LAMA1, ERCC6L2, STAB1, TEP1, CENPF, CACNA1D, MAP2, MYH7, CPLANE1, MUC2, PRKDC, ATAD2, COL11A1, LRRK2, HTT, TRPM6, TP53, KMT2C, APOB, DNAH9, DMXL2, CUBN, LRRIQ1, CEP72, MT-CYB, PKHD1L1, DOCK3, AHNAK2, MYO7B, FLG, DST, NOTCH3, MYO18B, BLTP1, COL12A1, USH2A, TCHH, ZFHX4, DNAH17, XIRP2, ANKHD1, ZNF814, CCDC30, MUC5B, CFAP46, ZGRF1, CHD7, FAT2, ADGRV1, PLCB4, FRG1, DMBT1, DCHS2

Column: oncotarget-07-68270-s002.xlsx-STAD-Unnamed_4
Caption: (100%, 85.7%, 84.3%, 90%) in OV, and BRAF (57.3%, 40.8%, 71.6%, 75%) in THCA; **Supplementary Table S1**
Genes (159): RNF213, PCDH17, SCN10A, HRNR, TP53, FAM135B, NEB, LRP2, TRRAP, PSME4, ARID1A, GPR158, APC, PDZD2, ZNF43, IMPG2, TRPA1, SPEG, FAT1, GLI3, FAT4, USH2A, EDNRB, COL11A1, NRXN1, CUBN, CHD7, PXDN, FBN1, AHNAK2, DCHS2, ABCB5, XYLT2, DOP1B, KIF2B, ZFHX3, UNC13C, AHNAK, COL12A1, KLF3, DCLK1, TLE2, ZNF804A, LAMA1, TENM1, TECTA, ZNF804B, BIRC6, ASTN2, DYSF, ARID2, CMYA5, AKAP9, TDRD6, ZNF536, ERBB4, ADCY8, RIMS1, TRPS1, FAT3, USP34, RNF43, TTK, TG, THSD1, GRIA2, ASPM, SCAF4, NAV3, ANK2, PLEC, DMBT1, APOB, FAT2, PGM5, PCDHAC2, KMT2A, MUC5B, GTF3C1, TNXB, VPS13A, EP400, HSPG2, PCDH15, PCDH10, CACNA1E, FLT4, FMN2, CACNA1C, HMCN1, SETBP1, NBPF10, MUC17, CREBBP, PLXNA4, RYR1, SCN1A, COL4A1, ADGRV1, SRCAP, MUC6, SPEN, SPTA1, DNAH10, CACNA1D, RELN, SDK1, UTRN, DNAH8, PAPPA2, WDFY3, ZC3H13, FLG, SYNE2, DIDO1, PIK3CA, TRIO, RP1, SYNE1, HDLBP, TCHH, SACS, FLNC, PREX2, DNAH17, PCDHGC5, ZFHX4, DNAH7, ROBO2, MDN1, NALCN, CSMD2, CELSR3, DNAH9, POLQ, MACF1, XIRP2, SMAD4, TSPOAP1, PEG3, TPO, DMD, RIMS2, JARID2, KCNH5, PCDHA11, TENM3, LRRK2, MYCBP2, UNC79, HUWE1, COL6A3, MYH11, NBEA, PDE10A, REV3L, OBSCN, BRCA2, FBN3

Column: oncotarget-07-68270-s002.xlsx-STAD-Unnamed_8
Caption: (100%, 85.7%, 84.3%, 90%) in OV, and BRAF (57.3%, 40.8%, 71.6%, 75%) in THCA; **Supplementary Table S1**
Genes (85): TSPOAP1, SACS, SYNE1, CUBN, GLI3, ZNF521, MUC17, AHNAK2, NRXN1, SDK1, FAT4, ARID1A, MDN1, REV3L, RP1L1, SLITRK5, CACNA1E, VPS13B, MAGEC1, TAF1L, RYR1, SPTA1, DNAH10, CMYA5, ZFHX4, APOB, USH2A, NBPF10, AHNAK, CDH23, MUC6, KCNH8, PTPRT, TG, PLEC, DOCK3, ABCA13, PIK3CA, STAB1, ANK3, FREM2, PLXNA4, MACF1, HMCN1, DCHS2, TRIOBP, COL12A1, LAMA1, IGSF10, PRKDC, RNF43, NBEA, NALCN, FAT3, KRAS, FLG, DST, SYNE2, RANBP2, SCN3A, OBSCN, ADCY8, NAV3, PCDHAC2, BLTP1, NEB, XIRP2, MUC5B, PCDH10, PCDH15, KMT2C, DNAH9, ABCC9, RP1, DMD, ABCA12, ADGRV1, LYST, CDH1, TCHH, LRRK2, TP53, PCDHGC5, BCLAF1, ERBB4
